Paper: PMC10907202
Source: Rummagene, which extracts columns of genes from supplementary tables. Genes are given as human symbols even where the study used another organism, and not in the table's order.

Column: main.nxml-Table_2-Gene
Genes (11): C11orf96 CXCL1 CXCL13 CXCL8 CXCL9 GAPDH HOXC6 IL10 IL1B IL4 VSIG4
